Source: Rummagene, which extracts columns of genes from supplementary tables. Genes are given as human symbols even where the study used another organism, and not in the table's order.

Genes (15): TOP2A, UBE2T, PRC1, AURKA, CDC20, PTTG1, CCNB2, UBE2C, MELK, NUSAP1, CDCA7, TK1, CDCA5, ASPM, CDC45
Column: or-43-05-1437.nxml--Gene_symbol
Caption: was connected. The hub gene symbol, full name, function and degree are listed in **Table III**  Summary of the hub gene functionsTOP2AAURKAUBE2CKIAA0101 (PCLAF)CDC20CCNB2TK1PTTG1MELKNUSAP1CDC45ASPMUBE2TCDCA5PRC1CDCA7

Paper: PMC7108011
